Paper: PMC10025301
Source: Rummagene, which extracts columns of genes from supplementary tables. Genes are given as human symbols even where the study used another organism, and not in the table's order.

Column: fphar-14-1082602.nxml--Protein_name
Caption: (ratio: 1.2), LST8 (ratio: 0.75) and RRAGC (ratio: 0.64) were selected for further study (**Table 1**)  The information of validated proteins in the hippocampusAD/WTPINK1CADH4SOD1ATG3VAMP3CRTC1LST8RRAGC
Genes (7): ATG3, CRTC1, MLST8, PINK1, RRAGC, SOD1, VAMP3
